Paper: PMC12729187
Gene lists read by software from the paper's tables and supplementary files (Rummagene). Names were converted to human gene symbols, whatever the organism studied; row order is not kept.

Column: 41182_2025_854_MOESM2_ESM.xlsx-Supplementary_Table_3-Unnamed_6
Genes (53): RNF168, RORA, PML, SREK1IP1, MGA, PARP1, SENP7, PTPRF, ZNRF3, COL4A2, PSMD3, FFAR4, ZMIZ1, FOXO3, PROX1, ANKRD55, GHR, MST1R, SNX17, ATXN2, CPS1, APOE, OPRL1, CDA, ACTRT3, GPN1, RERE, CDK6, HSPA4, TRAF3, PSMC3, C14orf39, HTR3B, MYOZ2, IGFBP3, ADO, PPARG, RBFOX2, TERT, SHARPIN, BLK, SLC2A9, RAD9A, CMIP, FBXL19, ARID1A, CLEC16A, TP53BP1, DCAF12, ANKK1, ELMO1, PEPD, RASA2
